Paper: PMC8838802
Source: Rummagene, which extracts columns of genes from supplementary tables. Genes are given as human symbols even where the study used another organism, and not in the table's order.

Column: polymers-14-00508.nxml--Formulation
Caption: and in vitro release after 6 h of Silymarin transfersomes (SmTFs) are presented in **Table 2**  The independent variables used for optimizing different transfersomal formulations and the detected results of dependent variablesX1 (mg)F1F2F3F4F5F6F7F8F9F10F11F12F13F14F15
Genes (10): F2, ATP5PF, F12, F8, F11, F10, F7, F5, F3, F9
